Paper: PMC3665452
Source: Rummagene, which extracts columns of genes from supplementary tables. Genes are given as human symbols even where the study used another organism, and not in the table's order.

Column: 1471-2105-14-60-S5.ods-Kendall-formula; 1471-2105-14-60-S5.ods-Pearson-formula
Caption: “distance algorithm” and “distance formula” and all possible interaction terms between them (Additional file **5**)  Additional file 5Input for the multiple linear regression analysis. Spreadsheet in Open Document Format (ODS) that can be accessed via common spreadsheet programs (e.g., Excel, OpenOffice or LibreOffice). The Spreadsheet contains the input data required for reproducing the multiple linear regression analysis  Click here for file
Genes (6): MAB21L3, ACKR2, UBA7, DIO3, DIO2, CENPX
